Paper: PMC7545984
Gene lists read by software from the paper's tables and supplementary files (Rummagene). Names were converted to human gene symbols, whatever the organism studied; row order is not kept.

Column: thnov10p11737.nxml--Downstream_effectors
Caption: (Figure 1, Table **2**)  Effects of downstream effectors of GSK-3β in fibrosisSMAD3c-JunSNAILBCL2β-CateninNrf2NF-κBMAPKsCREB
Genes (5): CREB1 SNAI1 SMAD3 JUN BCL2
